Gene lists read by software from the paper's tables and supplementary files (Rummagene). Names were converted to human gene symbols, whatever the organism studied; row order is not kept.

Genes (11): ANPEP CCL11 CCL2 CD68 CP CXCL2 ICAM1 IL11 IL6 IL6R MRC1
Column: v1.xml-Table_2-Gene

Paper: PMC3221862
